Source: Rummagene, which extracts columns of genes from supplementary tables. Genes are given as human symbols even where the study used another organism, and not in the table's order.

Genes (6): C4A, C7, C2, C3, C6, C5
Column: 1471-2458-11-414-S2.DOCX-1-Please_circle_the_most_appropriate_answer; 1471-2458-11-414-S1.DOCX-1-يرجى_وضع_دائرة_حول_الإجابة_الملائمة
Caption: the study was an adaptation of an Arabic survey (see additional files 1 and **2**)  Additional file 2Survey instrument - English version. This is a translation of the survey instrument that was utilized to collect data for this research  Click here for file

Paper: PMC3141444
